Gene lists read by software from the paper's tables and supplementary files (Rummagene). Names were converted to human gene symbols, whatever the organism studied; row order is not kept.

Genes (9): ACSL5, ACOT2, SLC27A2, ACAA2, ACADM, ACSL1, SLC27A5, PDK4, HMGCS2
Column: ncrna-11-00065.nxml-Table_1-Gene_Name

Paper: PMC12452626
